Paper: PMC12173039
Source: Rummagene, which extracts columns of genes from supplementary tables. Genes are given as human symbols even where the study used another organism, and not in the table's order.

Column: main.nxml-Table_2-m6A_regulator
Genes (7): METTL16 METTL14 YTHDF1 METTL3 ALKBH5 YTHDF2 WTAP

Column: main.nxml-Table_2-Downstream_target
Genes (10): NLRP3 DIXDC1 MAT2A SLC7A11 TLR2 CCNE1 SIAH1 RB1CC1 TRIM28 TIMP3
